Gene lists read by software from the paper's tables and supplementary files (Rummagene). Names were converted to human gene symbols, whatever the organism studied; row order is not kept.

Genes (8): KRT8, SIRT1, SIRT2, SIRT3, SIRT4, SIRT5, SIRT6, SIRT7
Column: molce-38-9-750.nxml--Sirtuin
Caption: mitotic defects, resulting in centrosome amplification, aneuploidy and cell death. Also, SIRT2 KO mice (**Table 1**)  Mouse models of sirtuinsSIRT1SIRT1Tg p53+/−SIRT1Tg APCmin/+SIRT1+/− p53+/−KOSIRT1Tg PTEN+/−SIRT2SIRT3SIRT4SIRT5SIRT6SIRT6fl/fl APCmin/+SIRT7

Paper: PMC4588717
